Gene lists read by software from the paper's tables and supplementary files (Rummagene). Names were converted to human gene symbols, whatever the organism studied; row order is not kept.

Genes (6): PCDH15 CDH23 WHRN USH1G MYO7A USH2A
Column: 13023_2014_Article_168.pdf-2-Gene

Genes (14): PDZD7 MYO15A CLRN1 ADGRV1 USH2A USH1C WHRN VEZT MYO7A CDH23 HARS1 CIB2 PCDH15 USH1G
Column: 13023_2014_Article_168.pdf-3-Gene

Genes (5): CDH23 ADGRV1 USH2A MYO7A PCDH15
Column: 13023_2014_Article_168.pdf-5-Gene

Genes (7): MYO7A USH2A USH1C USH1G ADGRV1 CDH23 WHRN
Column: 13023_2014_Article_168.pdf-6-MYO7A

Paper: PMC4245769
